Paper: PMC9381788
Gene lists read by software from the paper's tables and supplementary files (Rummagene). Names were converted to human gene symbols, whatever the organism studied; row order is not kept.

Column: 41598_2022_Article_18141.nxml--Variables
Caption: A significant positive correlation was found between TFF**3**  Correlation among different biomarkersI-FABPTFF3LCN2LactoferrinMUC2MPONEOA1ATEED score
Genes (6): FABP2 LCN2 MPO MUC2 SERPINA1 TFF3
